Gene lists read by software from the paper's tables and supplementary files (Rummagene). Names were converted to human gene symbols, whatever the organism studied; row order is not kept.

Genes (28): SMC3 ASXL1 STAG2 KIT RAD21 EZH2 PTPN11 SMC1A DNMT3A NRAS TET2 NPM1 U2AF1 CSF3R RUNX1 SRSF2 ZRSR2 IDH2 SETBP1 GATA2 KRAS CUX1 PDGFRA TP53 WT1 IDH1 PHF6 SF3B1
Column: 41375_2024_2140_MOESM1_ESM.docx-2-Parameter

Paper: PMC10844079
